Gene lists read by software from the paper's tables and supplementary files (Rummagene). Names were converted to human gene symbols, whatever the organism studied; row order is not kept.

Genes (578): ABCF1, ABHD14B, ABI1, ACSL5, ACTR2, ACTR3, ADAM8, ADAR, ADD1, ADD3, ADGRE3, AHNAK, AHSP, AIF1, ANXA1, ANXA11, ANXA6, AP1G2, AP3B1, APMAP, APOBEC3A, ARF1, ARHGAP25, ARHGAP30, ARHGAP9, ARID2, ARL6IP1, ARL6IP5, ARPC1B, ARPC2, ARPC3, ARPC4, ARPC4-TTLL3, ARPC5, ARRB2, ARRDC3, ASCC2, ATE1, ATP13A3, ATP5F1B, ATP5F1E, ATP6V0C, ATP6V0E1, ATP6V1G1, BACH1, BAG1, BAG6, BASP1, BICRAL, BIN2, BIRC2, BNIP2, BTG1, BTG2, C16orf54, C2orf68, C9orf78, CALCOCO1, CALM1, CALR, CANT1, CANX, CAP1, CAPN1, CAPRIN1, CAPRIN2, CAPZA1, CAPZA2, CAPZB, CAT, CCDC14, CCDC93, CCL4, CCNDBP1, CCR2, CCR7, CD14, CD164, CD2, CD300A, CD302, CD3D, CD3E, CD47, CD48, CD52, CD68, CD93, CDC34, CDC42, CDC42SE1, CDC50A, CDK20, CDK2AP1, CDKN1B, CEBPA, CELF2, CENPS-CORT, CEP20, CERK, CFD, CHD3, CHD8, CHMP4B, CHST15, CISD2, CKLF, CLASP1, CLC, CLEC12A, CLEC4E, CLEC7A, CLTB, CMTM6, CNN2, CNPPD1, CNTN3, COMMD3, COTL1, COX6B1, CPPED1, CRAMP1, CRYBA1, CSF2RB, CSKMT, CSNK1A1, CSNK2A2, CST7, CTSD, CTSZ, CTTN, CX3CR1, CXCR1, CXCR4, CYTH1, DCUN1D1, DDX3X, DDX5, DEK, DMTF1, DNAJC21, DNAJC8, DNHD1, DOK4, DPYD, DRC7, DUSP1, DUSP6, EDF1, EEF1A1, EEF1G, EFHD2, EIF1B, EIF3E, EIF3H, EIF4A1, EIF4E3, EIF5A, ELAPOR1, ELF1, ELK3, ELOVL7, EMB, EMC3, EMP3, EPB42, ETS1, EVL, EXOC3, EZR, F13A1, FAM117A, FAT1, FAU, FCER1G, FCGR2A, FCGR3A, FCGRT, FCMR, FER, FERMT3, FGD5, FHL1, FIS1, FLOT2, FMNL1, FOXA1, FOXB2, FOXO3, FPR2, FRAT2, FYB1, GABARAP, GABARAPL2, GALNT1, GBP5, GCN1, GDI2, GHITM, GHRL, GIMAP1-GIMAP5, GIMAP2, GIMAP4, GIMAP5, GIMAP6, GIMAP7, GIT2, GLIPR1, GLIPR2, GLOD4, GNA13, GNB4, GNLY, GNS, GOLGA3, GPCPD1, GPR183, GPSM3, GRB2, GUCD1, GUK1, GZMA, H1-2, H1-3, H1-4, H2AC20, H2AC6, H2AC7, H2AC8, H2BC3, H2BC5, H3C10, H3C4, H4C3, H4C5, H4C6, H4C8, HAGH, HBG2, HCK, HCLS1, HCST, HDAC2, HDGF, HERPUD1, HHLA1, HIPK1, HLA-DPA1, HLA-DPB1, HLA-DRB1, HLA-DRB5, HLA-F, HMGB2, HNRNPA2B1, HNRNPC, HNRNPDL, HNRNPF, HNRNPK, HNRNPU, HSD17B11, HSD17B12, HSP90AB1, IFI6, IFIT2, IFITM1, IFNGR1, IFRD2, IFT54, IKBKE, IL10RA, IL2RG, IL36R, IL6ST, IL7R, IRF2, IRF2BP2, ISCU, ITGA4, ITGB1, JAK1, JAZF1, JCHAIN, JSRP1, JUND, KAT2B, KCMF1, KCNIP3, KCTD12, KDELR2, KDM7A, KIF5B, KLF2, KLHL3, KSR1, LAMP2, LAMTOR1, LBH, LCP2, LDHB, LEF1, LFNG, LGALS1, LILRA5, LMBRD1, LONP2, LPGAT1, LST1, LUC7L2, LYN, MAF1, MAP3K1, MAPK1, MAT2B, MAX, MBOAT7, MEAF6, MECP2, MED15, MED26, MKNK2, MMP25, MOB1A, MOB3A, MPEG1, MRPL55, MS4A6A, MSN, MT-ND6, MYADM, MYL12B, MYL6B, MZT2A, NAB1, NADK, NAP1L5, NCF1, NCF4, NCOR2, NDUFB10, NEIL3, NFE2L2, NHERF1, NIBAN1, NKG7, NOP10, NOP56, NPC2, NRGN, NSMAF, NUFIP2, OGA, OPA1, OR2W3, OSTF1, P2RY13, PAIP2, PCBP1, PCBP2, PCBP3, PCGF5, PCMTD1, PDK1, PDZK1IP1, PEBP1, PELI1, PGK1, PHF21A, PIGC, PIK3AP1, PIK3IP1, PITPNA, PKM, PKNOX2, PLBD1, PLEK, POLR3E, POU2F2, POU3F3, PPM1A, PPP1CB, PPP1R12A, PPP2R2A, PPP3R1, PPP6R3, PRDM2, PRDX5, PRDX6, PRF1, PRKAR2B, PRKDC, PRMT2, PROK2, PRRC2B, PSIP1, PSMC3IP, PSME3, PSMF1, PTAFR, PTCD3, PTMS, PTPRCAP, PTTG1IP, PURA, PYGL, RAB10, RAB11FIP1, RAB2B, RAB5C, RAB8B, RAD21, RASGRP1, RASSF2, RASSF3, RASSF5, RC3H2, RCOR3, RELL1, REPS1, RGCC, RGS18, RHOA, RHOG, RIMBP2, RMC1, RMND5A, RNF149, RNF38, ROCK1, RPIA, RPL10A, RPL17-C18orf32, RPL18, RPL19, RPL23, RPL24, RPL26, RPL27, RPL27A, RPL32, RPL34, RPL35, RPL36, RPL36AL, RPL39, RPL4, RPL5, RPL8, RPLP1, RPS10, RPS13, RPS14, RPS18, RPS19, RPS20, RPS3, RPS4X, RPS8, RPS9, RSU1, S100A10, S1PR1, SAFB, SAMD9, SAMHD1, SART3, SASH3, SCAMP2, SDCBP, SEC62, SELENBP1, SERINC1, SERINC3, SERP1, SF3B2, SGMS2, SH3KBP1, SKAP2, SKI, SKP1, SLC12A9, SLC6A6, SLFN5, SMAP2, SNN, SNRNP48, SOD1, SPAG5, SPARC, SPC25, SPOCK2, SRP14, SRSF1, SSBP4, SSH2, ST18, STAT1, STAT6, STK17B, STK38, STOM, STRADB, SUPT4H1, SVBP, SYK, SYTL1, SYVN1, TAF4, TAGAP, TAP1, TAPBP, TBCEL, TCF4, TDRD9, TESC, TGOLN2, THEMIS2, TKT, TLK2, TLR1, TLR2, TLR4, TLR8, TM9SF2, TMBIM6, TMED2, TMEM154, TMEM50A, TNFAIP2, TNFRSF1A, TNFSF10, TNFSF13B, TNIP1, TNNT1, TNPO2, TNS1, TOMM7, TOPBP1, TPM3, TRAK2, TRIM22, TRIR, TSG101, TSPAN14, TSPO, TSPYL2, TUBB1, TUT7, TVP23B, TYMP, UBE2E1, UBE2H, UBQLN1, UBR4, UCP2, USP24, USP48, USP6NL, VAC14, VASP, VEGFB, VMP1, WAC, WDR1, WDR59, WDR83, XPC, YPEL5, YWHAB, YWHAZ, ZC3H7A, ZDHHC20, ZER1, ZFAND2B, ZFP36, ZMAT2, ZMYND8, ZNF133, ZYX
Column: 40001_2025_3276_MOESM3_ESM.csv--Unnamed_0; 40001_2025_3276_MOESM8_ESM.csv--Unnamed_0

Paper: PMC12595643
